Paper: PMC3355265
Gene lists read by software from the paper's tables and supplementary files (Rummagene). Names were converted to human gene symbols, whatever the organism studied; row order is not kept.

Column: ejhg2011273a.nxml--Unnamed_2
Caption: >98.4%, respectively, and all 21 SNPs were in HWE proportion at P>0.001 in controls (**Table 1**)  Characteristics of the SNPs used in the studyAssociated geneDHX15ERCC4LIG4MBD2MBD5MGMTMYH15RAD21RPAP1TNFAIP8TP63TPRG1VEGFC
Genes (13): MBD5, VEGFC, RAD21, DHX15, RPAP1, LIG4, ERCC4, TNFAIP8, MGMT, MYH15, MBD2, TPRG1, TP63
